Gene lists read by software from the paper's tables and supplementary files (Rummagene). Names were converted to human gene symbols, whatever the organism studied; row order is not kept.

Genes (426): ADORA1 CHD4 CRHR1 PLIN1 P2RX7 SFRP4 CLEC6A ZNFX1 NFX1 TRIM59 UTP4 GPR156 KIF22 CLDN15 RBP5 MITF MED24 RNASE10 ZNF362 ELL2 CDCA4 WDR35 SLC11A1 ZBTB16 KRT7 NNAT PRG4 IL4I1 GRB14 ZBTB24 SMARCD2 ASPHD2 PTTG1 CP SLC30A3 TBL1X CCNA2 HLCS DDO NUP62 HOGA1 SH2D3A STK3 DOT1L ZNF784 ELF2 ATF1 CPXM2 ERCC2 GPNMB PHYHIPL STXBP6 CDKN2A FZD7 FCMR C1QL1 ZNF385B GSTT1 ZNF526 HEATR1 PBX3 BTC SH2D2A EGLN2 GAS2 MND1 LCN2 RELB CNTN3 TRIM44 PHLDA2 ZC2HC1C ST8SIA2 STMN2 ZNF319 PARD6B ADIPOQ CFHR5 SERPINI1 ME3 LTF PRRX1 GPX3 RGS7 TMEM151A DSG1 GFRA2 ADAM12 ENC1 ID2 HINFP RXRG CREB3L4 FETUB GSTA1 CYP2B6 PIAS3 IRF3 DRC10 HAL CACNA1H TRARG1 CCL5 AURKB ASCL1 BLNK KIAA0825 POU2F2 CD80 CC2D1A RBM11 CRABP2 HOXC6 PPARA IGFBP2 YWHAB GABBR2 GPM6B PAXIP1 SGK1 PA2G4 LIPE PVRIG GLYAT PCK1 ZNF329 HEPACAM KLF5 FABP1 EHMT2 MDFI CFI BLK ALOX5AP SELENBP1 TP63 TSC22D4 CTSL DMXL2 CD4 CX3CL1 CIB2 TSC22D1 IGSF5 PTGDS CSTB MT1A ZNF143 GDF15 CES4A ERBB3 C2 DNAI7 IL20RB DNAJB1 LRRFIP2 VSTM2L ZNF750 ZNF511 SLC16A5 DTX1 SLC16A13 S100A1 HJV DDX25 SLC14A1 HK3 CPXM1 DSG4 RNF10 RNASEH2A FBN2 SLC6A2 MYLK4 KLB TAFA5 BAZ1A PBLD RSPO1 SNCG MBOAT2 PAMR1 RASL10B KLF15 INHBB BTK FUT1 NAALADL2 CLDN4 CPA3 RAB27B ABRA MNMIP1 TCFL5 EAPP ZFP37 TBX2 GIPC2 CGN SCN2A SIRT3 BCL2A1 CTNNA3 ANXA9 LGALS3 SAMD12 MED25 MYRF RXRA LOXL2 PABPC1 KCNJ12 SORT1 ELF5 CENPU MXI1 S100G SREBF2 CARNS1 TMEM120B GZMH CCNE1 PALM3 BTG2 ACADSB ARHGAP36 VSNL1 ACSM1 CHRND STAT5A SREBF1 THAP11 CYP26B1 STAT1 CNOT8 RTN2 PAK6 GNL3 ZBED8L NYAP1 SIRT5 LRRC71 ZFP1 LRRC8B UGT2A1 PURA ATF3 CPZ ZNF775 EEF1A2 RGS16 EGR3 KCTD12 DLK2 MFSD2A ZNF621 CCR1 OXT GATA4 NFKB1 HR ERBB2 DAO ALDH1L1 ANXA4 CCL21 GAL3ST1 NAV3 AOC2 TMEM53 FANCD2 FBXO16 CCAR1 COLQ PKLR TOPORS VNN1 GTF2H1 CIDEC VIPR2 SALL4 CCL22 MXRA5 ADCY2 GLYCTK TRIM34 LRFN1 MYOM2 ADM2 MPZL2 ODC1 HSD17B6 TGS1 ZNF696 ABCG8 RRN3 TNFRSF25 SOCS2 STAT3 ADAMTS16 THAP3 HDAC6 SH2D1A PKHD1 TRAF6 GGT6 PPM1L HLX UBE2C TNIP1 S100A13 NFYB PTK6 FKTN NEFH RBM14 DQX1 INMT CCL4 HS3ST6 CXXC1 NCK1 OMG TAF9 SLC39A4 LRRC66 CFB SLAMF7 CA3 SLTM PSAT1 CD300E ACRBP ROS1 PRRT1 TPPP3 PTGR1 LPAR5 GRIA3 PEBP4 ESRRG MIER2 GLI1 FABP7 HTATSF1 AMT MIMS2 UGT2B10 CRACD ZNF318 CHTOP ASB4 STRN3 SLC7A9 RFX2 HDGF CNOT2 PPP1R3A TAF1D PLS1 ARID3A SCMH1 TMIGD3 IL1RN GTF2E1 ZFP36L1 HIVEP3 FRMD1 DKK1 TIGIT ZDHHC19 SIX4 PRDM5 GPR160 GRAP2 CFAP100 CREBL2 CTSW WWC1 RAB7B GPR39 IKZF1 CLEC4F IRF2 GRAMD2A MZB1 BNC1 TMEM231 ARHGEF5 CLCN2 CRISPLD2 THRSP BMAL1 ZNF212 TLE1 RGR WNT5A CBR3 SUPT6H TCF7 COL8A1 HSF2 ACKR5 AK4 HLF MSX1 HMGB1 ZNF703 NR1H4 TP53INP2 EID2 NLRP1 ARID5A ADGRG5 MAP3K7CL UBTF NIM1K NELFB EGLN1 HGF ARL4D DDIT4L VDR MCC CKS2 SYT1
Column: 41598_2024_63619_MOESM1_ESM.xlsx-Supplementary_File_S14-Unnamed_1

Genes (708): CCHCR1 SYK DDO AZGP1 DPF3 CYBB RGSL1 FOXQ1 TCEAL9 ZNF311 BHLHE41 SPC25 PADI2 CRIP3 BRF1 LPIN3 ZFP1 TSC22D2 ZNF239 IL2RA VIPR2 METTL27 ZNF274 HJV SLC27A2 GIMAP4 CP TTR OVOL1 UPP2 GPC3 RUNX1 KCNA2 KLF4 E2F7 SLC39A4 SULT1E1 KIAA1755 FBP1 PREX1 NAA15 TF WDFY4 NAAA EYA1 SLC25A45 RAN CFI ACTR5 CLDN3 ZNF774 ASXL1 MSS51 NTRK3 ECHDC3 PGLYRP2 CES4A RNF20 CIZ1 HGFAC LPL SSRP1 RBM14 IRX5 RRM2 GSTA1 GPM6B GALNT6 NPL RFX2 PRKCG TBX2 HNF1B SOX7 TFAP2A RHOA DDX25 TRIM59 ARHGAP25 ZNF7 CLCN2 HDAC5 COLQ RASSF10 CREM PRSS8 CBFB RGS1 TRPV2 AURKB CD84 DYRK1B NR4A2 ALOX15B PRRT1 FCER2 AJUBA CBLN3 CUX1 CA3 ENPP1 ESRRG DSG1 ZNF784 KIF12 ADCY2 CTSO SORT1 ACOT11 RCAN1 GSTT1 BTNL9 NR5A2 GAPT PPM1K ABHD1 HTATIP2 MARCHF1 SLC6A6 DNAI7 CD68 SACK1G ERBB2 TP53INP2 MED22 CBX4 PLA2G7 HGF MCOLN3 STAT4 FANCI ABRA CRIP1 ARRDC4 PLCB2 MCHR1 LHB TASL BCL2A1 RDM1 CCDC157 DOCK2 RBM3 L3MBTL3 CIART GPX8 PTGR1 BIRC5 ADAP1 TRIM37 RASL12 TTF2 MS4A7 ASCC1 PILRA YAF2 ERBB3 NMI B4GALNT1 PI3 BRCA1 SLC16A11 CD163 ITIH4 ERCC2 FOXP3 THAP1 SUPT20H ADAMTSL4 PITX1 ANP32E PER1 ITGB2 EPAS1 DMKN FRK CXCL3 LRFN1 PAX8 TLR8 EWSR1 CA14 IL4I1 HDAC8 GPR160 MAPK13 BLM ARL4D DIPK1C MFSD2A LGALS3 ZNF526 AQP11 ELF5 AQP4 ZNF787 DKK1 TMEM151A UGT2B10 TTC39B ASGR1 MYLK4 ZNF580 AK4 LRRC8B ALPK3 PLK3 EYA3 ZNF202 ZNF367 NME4 IKZF3 SAMD12 SOCS2 MYO1F KCNH2 GTF2H1 MSL3 CIB2 RTN2 EOMES ZNF532 AKAP5 ISG15 HAL PCK1 AMDHD1 SLC17A9 IRX3 ZNF329 PLB1 TRIM55 SCN3A MIA RHOJ GPR18 ZSCAN25 MNMIP1 ACBD7 CA2 NFX1 SLC23A3 CRHR2 BMAL1 SV2B PLRG1 SMARCC1 KRT36 IL34 ZEB2 PDK4 VEGFD SNPH CYP26B1 STAP1 EML6 YIPF7 CCL3 IKZF1 SRA1 RAB27B SOAT2 SLC16A5 HMGB1 VDR SMS ZNF296 KLHL6 PARP9 CAMKK1 WDR77 COL11A2 MN1 CDH17 RNF4 ZNF750 ZNF672 CNOT8 NSG2 KCNJ3 ZNF511 SQLE HS3ST6 SATB1 LY9 LCN2 SLC2A9 SAV1 P2RX7 CXCL14 CREB3L3 DQX1 GABBR2 ZMIZ1 ZNF212 LRRFIP2 RNF10 KPNA5 BTK ALPK2 THRAP3 MMP12 MYC MYRF H2AC6 RFX1 TCF7 SMARCA4 THAP3 SOX18 ZNF135 ALDH1L2 NUDT13 MEAF6 IPCEF1 ZNF263 C1QL1 SPI1 MLLT1 CAPN15 CDKL5 PTTG1 SMAD2 CYP2B6 NDC80 DOK2 FCGR2A SLC11A1 CPZ HLX FOSB PML GLI1 SLA ATOH8 TGS1 EAPP ACMSD ZNF280B PDE6C SCN9A PLEKHA4 YWHAB ZNF385B RBM24 CEBPB ARG2 ZNF143 TFEC CRISPLD2 HNF1A TEAD3 ACE2 BCL6B MT-ATP8 TIMELESS DNAJC1 KNL1 CCAR2 CCL22 FOXM1 ZBTB2 MED6 GAL3ST1 OVOL2 CDKN2A CTNNA3 HOGA1 LTF SFRP4 KLF13 CAPG SHLD3 MED16 ARHGEF5 PTPN22 TBL1X LEP SYNJ2 ATAD2 KIF6 VWA7 SDR16C5 DDX5 CTH FKBP10 ZNF711 SOX15 LRRC66 ITGAM ASPA CC2D1A HCK DNAJC2 CAMTA1 PRDM15 HEXIM1 SH2D1A SLTM BNC1 CLEC6A UVRAG CLEC4E TMEM265 JUP MED12L CDCA5 APOA2 TSTD3P PROSER2 LYPD2 TIPE2 WAS TRIM25 SPN USP2 KLF15 SLC7A9 SOX13 ITGAL HSD17B6 GPRIN2 MYLK2 CDH1 EEF1A1 TXNIP DUOXA1 POU2F3 GAREM2 ABCA4 RIPPLY1 GRHL3 CAMK2B CYP4B1 SNAPC4 CLIC3 JUNB SH3KBP1 IRF8 UBTF GLS2 GPAT3 PFN2 CSTB ZNF703 BTD CYP11A1 EID2 KEL PABPC1 ARHGAP36 IDH1 NYAP1 SLC6A2 LEPR ZNF32 PYCARD CEP55 TNIP1 ALDH1L1 CXXC5 PBX3 MST1 KIF4A RPRD1A KRT6B IRF6 ZNF394 PRKAG3 SP2 SCIMP DEPDC1 PAX9 TRIM24 HOPX MYH7B CYRIA SERHL2 LIPG SCMH1 NFAM1 PRUNE2 S100A13 COL8A1 AMT SERPINB4 SLC16A6 MED19 GTF2H4 SIK1 IFI27 SLCO4A1 TBX6 ZNF777 SLC22A16 NLRP1 SLC30A3 CX3CL1 HDAC2 TCF19 LOXHD1 FABP7 RGS7 SLC16A7 NAALAD2 PLS1 SCRN2 KRT80 TAX1BP1 STMN2 FRRS1 TAB1 NCOR2 GAS2 EXTL1 FABP1 GCK BLZF1 IQGAP3 BRMS1 PKLR APCS MAMDC4 GPT2 SYT17 YPEL4 RASEF F5 SYN3 NOC2L TXLNB KCNH3 C3 RORC RXRA NALF2 GLDC NR1H4 NDRG4 RELB FANCD2 LCP1 NHS ZBTB4 ZNF565 NCKAP1L CD1E SREBF2 CNTN3 MAFB SCIN BDH1 LRRC71 CD24 CNOT2 TEAD2 RAC2 CECR2 ZNF182 FOXE1 PPARA SOX17 RAB15 UBE2C HOXA5 MEOX1 MXRA5 PTAFR PLA2G4E ERF TMEM53 CFHR5 CD244 DUSP2 CYTH4 PSPC1 PRRX1 SLC7A2 ZFP36 HES2 NFYB COMP LBP ZNF775 ACADSB DEPP1 FOXO1 HNRNPD CCL26 TRIM8 THOC5 ASCL2 MYO7B ZBTB7C KRT5 VSNL1 PIK3R2 ROS1 CTNND1 SCARB1 SLC45A2 C2CD2 CCNE1 ABCG8 MAP3K7CL TRIM44 EGLN3 SPEF2 CHD1L REPIN1 MPEG1 BASP1 INHBE TMEM150B SNCG ZMIZ2 SSU72 SIRPB1 CD27 SCN2A SPC24 RBPMS2 TMEM26 IRF7 TLE2 TPH1 SH2D2A GAL FETUB MT1A SYT7 DMXL2 SELPLG CCN1 HDC FAM43B PAK6 SCD ZIC4 INMT DEAF1 ELL2 MYBPH ADPRH GRIA3 TRIM29 COQ10B ARGLU1 EGLN1 HINFP SCGB1A1 CD36 EBF1 SFRP5 CD4 TP53 CFAP100 STAT5A ZNF319 PPDPFL ID4 EGR3 LHX6 RNF217 ZBTB21 TLE1 IL10RA MKRN2OS ZFP37 SFPQ UNC5C FRAS1 THRSP ABCC5 S100A12 IRF2 APOLD1 ADH6 NCF4 TMEM61 SP5 EGR1 FRMD1 NUP62 BCL11A NR4A1 MIOX ZNF514 EGR2 TLR7 DAO ZNF335 HR GPD1 MYBPC1 TMC7 CD180 RUVBL2 WWC1 TSPAN32 CCR1 ACTC1 ETNPPL ZSCAN26 NCF1 ART4 C2 SHTN1
Column: 41598_2024_63619_MOESM1_ESM.xlsx-Supplementary_File_S15-Unnamed_1

Genes (67): TTR FBP1 HS3ST6 SCMH1 ZFP1 CGN ZBTB24 PITX1 SORT1 TCF19 TNFRSF6B AOC1 CFAP100 ARHGEF5 UPP2 DDX25 LRFN1 IDH1 RYR3 NAALADL2 FETUB SLTM CFHR5 FBXO16 CC2D1A BTG2 PEX14 DEPP1 GTF2E1 CDH17 GRIA3 RORC RELB LOXL4 VDR TCFL5 ZNFX1 LCN2 ZNF777 ZNF7 DLGAP5 BCO2 GLS2 ZNF329 ZNF274 ZNF385B CAMK2B EHHADH FOXO1 HEPACAM CEBPB ADPRH CDCA8 REEP6 HJV CDKN2A COLQ BNC1 CUX1 SLC39A4 E2F1 ITPKA FABP7 TF CMKLR2 SP2 AIFM2
Column: 41598_2024_63619_MOESM1_ESM.xlsx-Supplementary_File_S16-Unnamed_1

Genes (133): GAL SH2D1A SYCE1 BAIAP3 CRHR2 AQP9 SHLD3 ADAMTS8 SEMA7A GPX8 IL1A CREB3L4 APCS PRRX1 PIMREG ARL4D DLK2 TLR7 TSPAN32 ARRDC4 NSG2 SSC4D DDO PTTG1 SEMA3B CYP2B6 TMIGD3 SOAT2 TREM2 RAB27B MDFI C1QL1 TPPP3 LRRC75A EVPL AURKB BASP1 RYR2 CEP55 ZNF791 FANCI FOSB DENND2A PAMR1 NAAA DHRS9 C1RL KCNJ3 NPR3 CLEC6A ACRBP IL1RAP CYP11A1 USP43 ACTA2 RAD51AP1 FAM180B ITPKA LRRN1 SCN3A CARNS1 RASGEF1A TSTD3P RAB21 EXTL1 PI3 OTOG TRIM16 E2F7 VEGFD STMN2 RXRG ECEL1 DRC10 C1QTNF9 RNASEH2A DKK1 KCNH2 CACNB2 MND1 CCL5 DNAH11 VSNL1 SLC5A8 ASB4 MS4A1 STAT4 MEOX1 DLGAP5 IFIT3 CCDC171 RNASE10 ASAP1 KRT7 RHOJ HNMT MYH4 IQGAP3 ALDH1L2 CD24 HOXB7 RIMBP2 DDX25 EGLN3 TMEM232 SERTM1 GPC3 ADAMTSL4 RCAN1 COQ10B RBM24 HAP1 PTK6 RYR3 CDKN1A CCN1 PEBP4 ARHGAP22 CYB561 TRIM55 SAMD12 MOGAT1 SGO1 ZNF703 CBR3 ELF5 BLNK CDCA5 PPDPFL DIPK1C SERPINE1 XAF1 SPP1
Column: 41598_2024_63619_MOESM1_ESM.xlsx-Supplementary_File_S18-Unnamed_1

Paper: PMC11176196 (part 2 of 2)
